Paper: PMC7862603
Gene lists read by software from the paper's tables and supplementary files (Rummagene). Names were converted to human gene symbols, whatever the organism studied; row order is not kept.

Column: 41525_2021_172_MOESM4_ESM.xlsx-mPS_colon_data_s3-Unnamed_0; 41525_2021_172_MOESM4_ESM.xlsx-mPS_colon_data_s3-Unnamed_9
Caption: CRC tissue (DEGs), and (2) genes that are associated with patient prognosis. We surveyed 412**3**  Supplementary Data 3
Genes (77): PCDHB16, BMX, KLK6, TLX1, HPDL, IL1RN, F2RL2, RIOK3, IGFL1, PLAAT3, TNNC2, KLRB1, C2, TYRP1, DDX21, ULBP2, PRMT1, CD36, PER3, SCEL, SERPINB7, CHAF1B, ZNF121, TM4SF4, TESK2, UBXN11, FBL, PINK1, SCG2, LYAR, MAGEA11, S100B, FKBP10, SIAE, KIFC3, LEMD1, PRSS53, EDAR, PHYHD1, ENHO, ASPHD1, GZMM, KLK10, LTB, CCNE1, LRRC31, CLSPN, F2RL1, CEP55, PLAGL2, HES6, SACK1A, S100A11, ETV5, SLC5A6, SERPINA7, VLDLR, KLK15, ST6GALNAC3, TTC9, CCT2, CKMT2, LYPD6, URB2, INHBB, PID1, LGR4, HYAL3, MYC, CHRNA1, CHRNA3, BACE2, BTBD16, RBL1, TM4SF1, PLOD3, KRT5

Column: 41525_2021_Article_172.nxml--Gene_name
Caption: as lasso regression to TCGA-COAD training data in order to predict 5-year DFS (Fig. **1**)  The 16 genes necessary and sufficient for calculation of mPS_colonPER3PRSS53KIFC3TYRP1BTBD16CHRNA3LGR4LYARCCT2CCNE1PRMT1TESK2LYPD6F2RL1CEP55SIAE
Genes (16): LYAR, LGR4, CHRNA3, PRMT1, CCNE1, F2RL1, PER3, CEP55, SIAE, CCT2, TYRP1, KIFC3, BTBD16, PRSS53, LYPD6, TESK2
